Paper: PMC2750086
Gene lists read by software from the paper's tables and supplementary files (Rummagene). Names were converted to human gene symbols, whatever the organism studied; row order is not kept.

Column: v1.xml-Table_1-Gene_symbol
Genes (25): ADAR BLTP3A CCNC CCT3 CD1C CFHR2 COX6C CPQ CUX1 ELP3 EPHB4 HAX1 HMBOX1 LTAP1 MAN1A1 MRPS28 MTDH NCSTN PCM1 PTDSS1 PYCR2 SERINC1 STK3 UQCRB VIRMA

Column: v1.xml-Table_1-Gene_symbol_1
Genes (25): AZIN1 BRD4 CCNE1 CYP4F11 DERL1 FAM32A GFUS HACL2 HSF1 KARS1 KIFC2 MYO9B NCALD NDUFB9 POLR2K RAB8A RRM2B SCRIB SMIM7 TAF2 TATDN1 URI1 WASHC5 WIZ ZHX1
